Gene lists read by software from the paper's tables and supplementary files (Rummagene). Names were converted to human gene symbols, whatever the organism studied; row order is not kept.

Genes (18): ATP6V0D2, CADPS2, DEDD, DRAP1, GLE1, IFI27, ITGAE, ITGAL, KLHL12, LPAR3, NOL4L, NONO, PDE4B, PRKAR1A, SEMA4D, SLC26A11, SLC8A1, SVIL
Column: copd-16-2653.nxml--Entrez_ID
Caption: by adj.P<0.05 were: NADK, DRAP1, DEDD, NONO, KLHL12, PRKAR1A, ITGAL, GLE1, SLC8A1 and SVIL (**Table 1**)  The Top 10 Genes with Most Significant Difference of Transcription Between Relevant Groups65220DRAP1DEDDNONOKLHL12PRKAR1AITGALGLE1SLC8A1SVIL227399SLC26A11NOL4LATP6V0D2ITGAECADPS2LPAR3PDE4BIFI27SEMA4D

Paper: PMC8473850
